Gene lists read by software from the paper's tables and supplementary files (Rummagene). Names were converted to human gene symbols, whatever the organism studied; row order is not kept.

Genes (17): BMP3, RESF1, INPP5D, CCDC18, CHD4, NPNT, ZNF208, BIRC2, MAPK4, ACP1, HHAT, KHNYN, MYH15, CHI3L1, PM20D1, TAF1C, LGR6
Column: peerj-13-20038-s004.docx-0-Gene; peerj-13-20038-s005.xlsx-Sheet1-Supplementary_file_4_Annotation_mutation

Genes (16): MYH15, TAF1C, BIRC2, KHNYN, CHI3L1, CHD4, ACP1, CCDC18, BMP3, INPP5D, PM20D1, MAPK4, ZNF208, RESF1, NPNT, LGR6
Column: peerj-13-20038-s006.docx-0-Mutated_Gene_symbol_as_per_Hugo_Gene_Nomenclature_Committee

Paper: PMC12513377
